Paper: PMC10827928 (part 2 of 2)
Gene lists read by software from the paper's tables and supplementary files (Rummagene). Names were converted to human gene symbols, whatever the organism studied; row order is not kept.

Column: 401_2024_2683_MOESM1_ESM.xlsx-Supplementary_Table_6-Upstream_Regulator
Genes (497): AAMDC ABCC8 ACLY ACO1 ADAM10 ADARB1 ADM2 ADORA2A AGTRAP AHI1 AIFM1 AK1 AKAP11 AKT3 ALKBH5 ALS2 AMPH ANGPT2 ANK2 APOA1 APOE APP AQP1 AR ARHGAP26 ARHGEF25 ARID1A ARNT ASB9 ASXL1 ATF4 ATN1 ATP5F1A ATP5IF1 ATP5PO ATP6V1B1 BACH1 BARX2 BCKDK BDNF BMP2 BMP7 BMPR2 BRD2 CA9 CAB39L CACNA1C CASQ2 CASR CCAR2 CCKBR CCL5 CCM2 CD28 CD38 CD40 CD44 CDC14A CDC14B CDKN1B CENPN CHCHD6 CHD8 CHRNA9 CIP2A CITED2 CLDN10 CLDN7 CLK3 CLOCK CLPB CLPP CLUH CNR1 COL5A1 COX6A2 CPT1B CPT1C CREB1 CREM CRP CSF1 CSF3 CST5 CTNNB1 CUL4B CXCL12 CYB561A3 CYP1A1 CYP46A1 DAAM1 DCX DDX3X DDX4 DDX5 DENR DHRS9 DIS3L2 DMD DNAJA4 DNMT3A DOCK1 DOT1L DRAP1 DSCAM DSCAML1 DTNB DYSF E2F1 EBF1 EDN1 EFNB2 EGFR EHD4 EIF2AK3 EIF6 ELAVL1 EPAS1 EPO ERBB2 ERG ERMN ESR1 ESR2 ESRP1 ESRRA ESRRG F2 FAAH FANCC FAS FBXO2 FBXW7 FGF21 FGFR1 FLCN FLT1 FMN2 FMR1 FOLR1 FOXM1 FOXO3 FOXR1 FUS FXN GABARAP GABARAPL1 GABARAPL2 GABBR2 GAMT GAST GATA4 GATA6 GCK GDNF GFER GIMAP1-GIMAP5 GJA8 GNA12 GNRH1 GNRH2 GRN HAX1 HDAC4 HES3 HGF HIF1A HK2 HNF1A HNF4A HNRNPA1 HNRNPH1 HNRNPH3 HOXC6 HOXD10 HRAS HSD11B1 HSD17B10 HSF1 HSF2 HSP90AA1 HSP90B1 HSPA5 HSPBP1 HTR2B HTT ICMT IDH2 IFNGR1 IFRD1 IGBP1 IGF1 IGF1R IKBKB IKBKE IL15 IL3 IL4 IL5 IL9 ILF3 INSL5 INSR IP6K2 IPCEF1 IREB2 IRF4 JAKMIP1 KAT2A KCNJ11 KCNJ2 KCTD10 KDM4B KDM5A KDM8 KEAP1 KIF21A KIF3A KITLG KLF3 KLF4 KLF6 KRAS KRT19 LAMTOR1 LARP1 LDHB LEF1 LIMS1 LIN7A LIN7B LMNB1 LONP1 LPCAT3 LPIN1 LRP1 LRRFIP2 LY6D MAP2 MAP2K7 MAP3K12 MAP3K8 MAP4K4 MAPT MASTL MAT1A MBNL2 MECP2 MED1 MED30 MEF2C MFN1 MIGA2 MITF MKNK1 MLXIPL MMP11 MMP12 MMP14 MOS MPP3 MTOR MXD1 MXI1 MYC MYCL MYCN MYL2 MYO1B MYO5A MYOC MYOD1 NAMPT NCAM1 NEUROD1 NF1 NFE2L1 NFE2L2 NFU1 NFYA NFYB NLRP3 NPC1 NQO1 NR3C1 NR3C2 NR4A1 NR4A3 NRAS NRF1 NRG1 NTRK2 NUAK1 NUBPL OGA OGT OMA1 ONECUT1 OPRL1 ORC3 ORC4 OVOL2 PAIP2 PALMD PAX3 PCK1 PDX1 PGRMC2 PHF21A PHF6 PIAS1 PIP5K1A PITX2 PJA1 PKD1 PKM PLA2R1 PLCB1 PLG PLIN1 PLIN5 PLN PML POLG POMGNT1 POR POU5F1 PPARA PPARD PPARG PPARGC1A PPARGC1B PPOX PPP1R9B PPP3R1 PRKAG3 PRKCG PRKDC PRMT1 PRNP PROM1 PRR11 PSEN1 PSEN2 PSMA1 PSMB11 PSME3 PTCD1 PTEN PTK7 PTN PTP4A1 PTPRR PUM1 PYCR1 PYY QKI RAB1B RAC2 RALBP1 RANBP9 RAPGEF1 RASGRP2 RASSF1 RB1 RBFOX2 RBM20 RCE1 RCOR2 RELA REST RET RFX1 RGL1 RHEB RHO RHPN2 RIC8A RICTOR RND2 RORC RPS15 RPTOR RRP1B RTN4 RTN4RL2 RYR1 S100P SAG SALL4 SATB1 SBDS SCAP SDCBP SEMA3A SERPINA6 SFMBT1 SGPP2 SH2D5 SHANK3 SIGLEC8 SIN3A SIX2 SKIC2 SLC18A2 SLC27A2 SLC2A3 SLC6A2 SLC6A3 SMAD3 SMTNL1 SMYD1 SNAI1 SNCA SOD1 SP1 SP100 SPEG SPP1 SPTBN1 SPTBN4 SPZ1 SREBF1 SREBF2 SRF SRSF1 STK11 STRA8 STX18 SUB1 SV2B SYN1 SYN2 SYP SYVN1 TAFAZZIN TCF4 TCF7L2 TCOF1 TEAD1 TFAM TFE3 TFEB TFRC TGFB1 TGM2 TH THRB TLE3 TNF TNS1 TOP1MT TOR1A TP53 TP53RK TPM2 TRAF7 TRAP1 TRAPPC1 TRIB1 TRIB2 TRIO TRPM8 TSC1 TSC2 TTL TUBB1 TUT1 TWNK TXNIP UBA1 UBQLN2 UBR1 UBR2 UCHL1 UQCC3 USP37 VEGFA VEGFB VHL WNT3A WNT7A WT1 XBP1 YAP1 YARS2 YWHAG YWHAZ YY1 ZBED1 ZBTB16 ZBTB7B ZC3H13 ZEB1 ZFHX3 ZIC2 ZNF217

Column: 401_2024_2683_MOESM1_ESM.xlsx-Supplementary_Table_7-Gene
Genes (69): ALG13 ARX ATP1A2 BRAT1 CHD2 CHRNA4 CHRNB2 CLN3 CLN5 CLN6 CLN8 CNTNAP2 CSTB CTSD CTSF DEPDC5 DNM1 DOCK7 EEF1A2 EPM2A GABRA1 GABRB3 GABRG2 GNAO1 GRIN1 GRIN2A GRIN2B GRIN2D GRN KCNA1 KCNA2 KCNB1 KCNC1 KCNH5 KCNMA1 KCNQ2 KCNT1 KCTD7 LGI1 MFSD8 NHLRC1 NPRL3 PCDH19 PIGO PLCB1 PNKP PNPO PPT1 PRRT2 PURA ROGDI SCARB2 SCN1A SCN1B SCN2A SCN3A SCN8A SERPINI1 SLC25A22 SLC35A2 SPTAN1 ST3GAL5 STXBP1 SYNGAP1 SYNJ1 SZT2 TPP1 WDR45 WWOX

Column: 401_2024_2683_MOESM1_ESM.xlsx-Supplementary_Table_12-Gene
Genes (88): FAU RPL10 RPL10A RPL10L RPL11 RPL12 RPL13 RPL13A RPL14 RPL15 RPL17 RPL18 RPL18A RPL19 RPL21 RPL22 RPL22L1 RPL23 RPL23A RPL24 RPL26 RPL26L1 RPL27 RPL27A RPL28 RPL29 RPL3 RPL30 RPL31 RPL32 RPL34 RPL35 RPL35A RPL36 RPL36A RPL36AL RPL37 RPL37A RPL38 RPL39 RPL39L RPL3L RPL4 RPL41 RPL5 RPL6 RPL7 RPL7A RPL7L1 RPL8 RPLP0 RPLP1 RPLP2 RPS10 RPS11 RPS12 RPS13 RPS14 RPS15 RPS15A RPS16 RPS17 RPS18 RPS19 RPS2 RPS20 RPS21 RPS23 RPS24 RPS25 RPS26 RPS27 RPS27A RPS27L RPS28 RPS29 RPS3 RPS3A RPS4X RPS4Y1 RPS4Y2 RPS5 RPS6 RPS7 RPS8 RPS9 RPSA UBA52

Column: 401_2024_2683_MOESM1_ESM.xlsx-Supplementary_Table_14-Unnamed_1
Genes (958): AAK1 ABAT ABHD16A ABHD6 ABI1 ABI2 ABLIM1 ABR ACAA2 ACADM ACADSB ACADVL ACAT2 ACBD7 ACLY ACO2 ACOT13 ACSBG1 ACSL4 ACSL6 ACTC1 ACTG1 ACTN1 ACTN2 ACTN4 ACTR10 ACTR1A ACTR2 ACTR3 ACTR3B ADAM22 ADAP1 ADD2 ADGRL1 ADH5 ADO ADSL AFG3L2 AGAP2 AGPAT1 AGPAT5 AHSA1 AIMP1 AK3 AKAP12 AKR1A1 AKR1B1 ALDH1A1 ALYREF AMER2 ANK2 ANK3 ANKFY1 ANLN ANXA2 AP2A1 AP2A2 AP2M1 AP3B2 AP3M2 AP3S1 APMAP APOE APOO ARCN1 ARF4 ARF6 ARFGAP1 ARFGAP2 ARHGAP1 ARHGAP21 ARHGAP23 ARL15 ARL6IP5 ARPC1A ARPC4 ARPC5 ASAH1 ATAD3A ATG4B ATIC ATL1 ATP1A1 ATP1A3 ATP1B1 ATP1B2 ATP2B1 ATP2B3 ATP5F1B ATP5F1D ATP5F1E ATP5ME ATP5MF ATP5MG ATP5PB ATP5PD ATP5PF ATP6V0A1 ATP6V0D1 ATP6V1A ATP6V1B2 ATP6V1C1 ATP6V1D ATP6V1H ATP8A1 B4GAT1 BASP1 BCAN BCAP31 BCAS1 BCAT1 BCKDHA BCKDK BDH1 BIN1 BLMH BLVRA BLVRB BMPR2 BPNT1 CAB39 CACNA1E CACNB1 CADM3 CALR CAMK2A CAMK2B CAMK2D CAMKV CAMSAP3 CAPN5 CARM1 CARMIL2 CARS2 CASKIN1 CBR1 CBX3 CC2D1A CCDC22 CCDC6 CCT2 CCT3 CCT5 CCT6A CCT7 CCT8 CD81 CDC37 CDC5L CDH10 CDH13 CDH2 CDK5 CDKL5 CELF2 CEND1 CEP170B CFL2 CHCHD3 CHCHD6 CHDH CIAPIN1 CKAP5 CKB CLDN11 CLIP1 CLTC CLUH CMPK1 CNP CNPY2 CNTNAP1 COASY COL4A1 COMT COPB2 COPS8 CORO1A CORO1C CORO2B COTL1 COX5A COX5B COX6B1 COX6C COX7A2 COX7A2L CPD CPE CPLX2 CPNE3 CPNE6 CPNE7 CPNE8 CPPED1 CPSF1 CRKL CRMP1 CRYAB CRYM CS CSE1L CSNK2B CST3 CTBP1 CTNND1 CTSD CTTNBP2 CUL5 CUTA CYB5A CYB5B CYB5R1 CYC1 CYP46A1 CYRIA CZIB DBNL DBT DCLK2 DCTN3 DDX39B DGKZ DIP2B DIP2C DLG3 DLGAP1 DLST DMAC2L DMD DMTN DMWD DMXL2 DNAH8 DNAJA2 DNAJB2 DNM1 DNM1L DNM2 DNM3 DPP6 DPYSL2 DPYSL3 DPYSL4 DPYSL5 DSTN DTD1 DYNC1H1 DYNLL1 DYNLL2 ECHDC1 ECHS1 EEF1A2 EHD1 EHD3 EIF2AK2 EIF2S1 EIF3E EIF3J EIF4B EIF4E EIF4G1 ELAVL1 ELAVL3 ELMOD1 EMC1 EMC2 ENAH ENO1 ENO2 EPB41L2 EPB41L3 EPDR1 EPHA4 EPHX1 EPN1 EPS15L1 ERP29 ERP44 ESD ESYT1 ESYT2 ETFB ETHE1 EXOC4 EXOC7 EXOC8 FABP3 FAF2 FAM120A FAM120C FAM171A1 FARSB FBXL16 FBXO2 FDPS FGF1 FGF12 FH FKBP1A FKBP2 FKBP8 FSD1 FTL FUBP1 GABARAPL2 GABBR1 GABBR2 GABRA1 GANAB GAPDH GATD1 GATD3 GATM GBE1 GCDH GCSH GDAP1 GDAP1L1 GDI1 GFUS GIT1 GLG1 GLO1 GLRX5 GLS GLUL GNA11 GNAI1 GNAI2 GNAO1 GNAQ GNAZ GNB1 GNB2 GNB4 GNG2 GNG4 GNG7 GNL1 GNPDA1 GPC1 GPD1L GPHN GPI GPM6B GPR158 GPRIN1 GRB2 GRIA2 GRIN1 GRIN2B GRK2 GRM2 GRM5 GRPEL1 GSTP1 GUCY1A2 H1-0 H1-5 H2AC14 H2AZ2 HADHA HADHB HAGH HAPLN2 HARS1 HEBP1 HGS HIBCH HINT1 HINT2 HINT3 HMGB1 HMOX2 HNRNPA2B1 HNRNPDL HNRNPH1 HNRNPH2 HNRNPK HNRNPM HNRNPR HNRNPU HP1BP3 HPRT1 HSD17B8 HSDL2 HSP90AB1 HSP90B1 HSPA12A HSPA12B HSPA1B HSPA4 HSPA4L HSPA6 HSPA8 HSPBP1 HSPD1 HSPH1 HTRA2 IARS1 ICAM5 IDH3G IGSF21 ILF2 ILF3 ILK IMMT IMPDH2 INA INPP4A IPO5 IPO7 IRS2 ISCU IST1 ITPKA IVD KARS1 KATNAL1 KATNB1 KBTBD11 KCNAB2 KHDRBS1 KHSRP KIAA1549 KIF3A KIFAP3 KLC1 KLC2 L1CAM L2HGDH LAMA2 LAMTOR3 LANCL1 LANCL2 LARS1 LCMT1 LDHB LETM1 LGALS1 LIMCH1 LIN7A LIN7B LIN7C LINGO1 LMNA LMNB2 LMO7 LMTK3 LRP1 LRRC47 LRRC57 LRRC7 LSAMP LY6H LYNX1 LYPLA2 LYSMD2 LZTFL1 MACROH2A1 MACROH2A2 MADD MAP1B MAP1S MAP2K4 MAP4 MAP7D1 MAPK1 MAPK10 MAPK3 MAPRE2 MAPRE3 MARCKS MARK1 MARK2 MARK4 MAST3 MAT2A MBOAT7 MBP MCCC2 MCTS1 MDH2 ME1 ME2 ME3 MECR MFN2 MICOS13 MIF MLEC MMUT MOB1B MON2 MPI MRPL19 MRPL4 MT-ND1 MTSS2 MTX1 MYEF2 MYG1 MYL12A NACA NADK2 NAGK NANS NAP1L1 NAP1L4 NAPA NAPB NAXD NBEA NCALD NCAM2 NCAN NCDN NCEH1 NCKAP1 NCKIPSD NDRG2 NDUFA11 NDUFA12 NDUFA13 NDUFA5 NDUFA8 NDUFAB1 NDUFAF3 NDUFB10 NDUFB3 NDUFB4 NDUFB5 NDUFB6 NDUFB8 NDUFB9 NDUFC2 NDUFS2 NDUFS4 NDUFS7 NDUFV1 NEBL NECAB2 NECAP1 NECTIN1 NEFL NEFM NELL2 NEMF NENF NEO1 NHERF1 NHERF2 NIPSNAP1 NIPSNAP3A NIPSNAP3B NME1 NNT NONO NPLOC4 NRBP2 NRXN1 NRXN2 NRXN3 NTM NTRK3 NUCKS1 NUCLEOLIN NUDT2 NUMBL NUTF2 OCIAD1 OGA OLA1 OLFM1 OPALIN OXCT1 OXSR1 PABPC1 PACS1 PACSIN1 PAK1 PALM PALM2AKAP2 PCDH1 PCLO PDCD6 PDE1A PDHB PDK3 PDXK PDXP PEA15 PEBP1 PFKL PFKM PFKP PFN2 PGAM1 PGAM5 PGAP1 PGK1 PGRMC2 PHYHIPL PIP4K2A PIP4K2B PIP4K2C PIP5K1C PITPNM3 PKM PLAA PLD3 PLEKHB1 PLP1 PLPBP PLXNA1 PLXNA4 PMPCB PNPLA8 PNPT1 POTEE PPFIA1 PPFIA3 PPIA PPM1E PPME1 PPP1CA PPP1CC PPP1R21 PPP1R7 PPP1R9B PPP2CB PPP2R1A PPP2R5C PPP2R5D PPP2R5E PPP3CA PPP6C PPT1 PRAF2 PRDX1 PRDX5 PREPL PRKAR1B PRKAR2A PRKAR2B PRKCA PRKCB PRKCG PRKDC PRMT5 PRPS1 PRR36 PRRT1 PRRT2 PSAP PSIP1 PSMA3 PSMA4 PSMB5 PSMB6 PSMC1 PSMC2 PSMC5 PSMC6 PSMD2 PSMD8 PTGDS PTGES3 PTGFRN PTPN9 PTPRA PTPRD PTPRF PTPRS PURA QDPR RAB10 RAB11B RAB12 RAB14 RAB1B RAB21 RAB39A RAB3A RAB3C RAB5B RAB5C RAB6A RAB7A RAB8A RAC1 RACK1 RAN RANGAP1 RAP1A RAP1GAP2 RAP2A RAP2B RAPGEF2 RBMX RCN2 RDH11 RDH14 RELCH RHEB RHOA RHOB RIDA RIMS1 RNH1 RPA3 RPL10 RPL10A RPL12 RPL13 RPL13A RPL15 RPL18 RPL18A RPL19 RPL22 RPL26 RPL27 RPL27A RPL28 RPL29 RPL30 RPL31 RPL32 RPL34 RPL35A RPL38 RPL4 RPL6 RPL7 RPL7A RPL8 RPLP0 RPLP1 RPLP2 RPS10 RPS11 RPS13 RPS14 RPS15 RPS15A RPS16 RPS18 RPS2 RPS20 RPS23 RPS24 RPS25 RPS26 RPS27 RPS27L RPS28 RPS3 RPS4X RPS6 RPS7 RPS9 RPSA RTN3 RTN4RL2 RUVBL2 RYR2 S100A1 S100A6 S100B SAR1B SARS2 SBF1 SCAMP1 SCAMP5 SCARB2 SCD5 SCN2A SCN8A SDHB SEC13 SEC14L2 SEC23A SEPTIN4 SEPTIN6 SEPTIN7 SEPTIN8 SEZ6L SF3B1 SFXN1 SFXN3 SGTA SH2D5 SH3BGRL SH3GL2 SH3GL3 SHANK1 SHANK2 SHANK3 SHMT2 SIRT2 SLC16A2 SLC17A7 SLC1A1 SLC1A2 SLC1A3 SLC25A12 SLC25A22 SLC25A3 SLC25A4 SLC25A5 SLC25A6 SLC2A13 SLC30A3 SLC44A1 SLC44A2 SLC6A1 SLC7A5 SLC8A2 SMAP1 SNCA SND1 SNRPD2 SNRPF SNTA1 SOD1 SORBS2 SORD SPATA20 SPECC1 SPON1 SPR SPTAN1 SPTBN1 SPTBN2 SRC SRGAP3 SRM SRP54 SRPK2 SRPRB SRSF2 SRSF3 SRSF9 SSBP1 STAM STMN2 STRAP STUM STXBP1 SUCLA2 SUCLG1 SUGP2 SV2B SYN1 SYN2 SYN3 SYNGAP1 SYNGR3 SYNJ1 SYNPR SYP SYT1 SYT17 TAMM41 TANC2 TARS1 TBC1D10B TBC1D9B TBCC TCP1 TDRKH THRAP3 THY1 TIMCC TINAGL1 TKT TMED10 TMEM163 TMEM256 TMEM35A TMOD2 TMT1A TNR TOM1 TOMM22 TOMM70 TPI1 TPP1 TPP2 TPPP3 TPT1 TRAPPC5 TSG101 TSTD1 TTC9 TTC9B TTLL8 TTYH3 TUBA1A TUBA1B TUBA4A TUBB TUBB2A TUBB3 TUBB4A TUBB8 TWF2 TXNL1 TXNRD1 UBA1 UBA5 UBAP2L UBE2D3 UBE2I UBE2K UBE2N UBE2O UBL4A UBQLN1 UCHL1 UGGT1 UQCC2 UQCRC1 UQCRC2 UQCRQ VAMP1 VAMP2 VAPA VARS1 VAT1L VCP VDAC1 VDAC2 VDAC3 VPS13A VPS26A VPS26B VPS33A VPS52 VSNL1 VTA1 WARS1 WASF3 WASL WBP2 WDR1 WDR37 WDR44 WDR47 WFS1 WIPF2 XPO7 YWHAE YWHAH YWHAQ YWHAZ

Column: 401_2024_2683_MOESM1_ESM.xlsx-Supplementary_Table_14-Unnamed_2
Genes (840): AAK1 ABAT ABHD16A ABI1 ABI2 ABLIM1 ABR ACAA2 ACADM ACADSB ACADVL ACAT2 ACBD7 ACLY ACO2 ACOT13 ACSL4 ACSL6 ACTC1 ACTG1 ACTN1 ACTN2 ACTN4 ACTR10 ACTR1A ACTR2 ACTR3 ACTR3B ADAM22 ADAP1 ADD2 ADGRL1 ADH5 ADSL AFG3L2 AGAP2 AGPAT1 AGPAT5 AHSA1 AIMP1 AK3 AKAP12 AKR1A1 AKR1B1 ALDH1A1 ALYREF AMER2 ANK2 ANK3 ANKFY1 ANLN ANXA2 AP2A1 AP2A2 AP2M1 AP3B2 AP3M2 AP3S1 APMAP APOE APOO ARF4 ARFGAP1 ARFGAP2 ARHGAP1 ARHGAP21 ARHGAP23 ARL15 ARPC1A ARPC5 ASAH1 ATAD3A ATG4B ATIC ATL1 ATP1A1 ATP1A3 ATP1B1 ATP1B2 ATP2B1 ATP2B3 ATP5F1B ATP5F1D ATP5F1E ATP5ME ATP5MF ATP5MG ATP5PB ATP5PD ATP5PF ATP6V0A1 ATP6V0D1 ATP6V1A ATP6V1B2 ATP6V1C1 ATP6V1D ATP6V1H ATP8A1 B4GAT1 BASP1 BCAP31 BCAS1 BCAT1 BCKDHA BCKDK BDH1 BIN1 BLVRA BLVRB BPNT1 CAB39 CACNA1E CADM3 CALR CAMK2A CAMK2B CAMK2D CAMKV CAPN5 CARM1 CARMIL2 CASKIN1 CBR1 CC2D1A CCDC22 CCDC6 CCT2 CCT7 CCT8 CD81 CDC37 CDH10 CDH13 CDH2 CDK5 CDKL5 CELF2 CEND1 CEP170B CFL2 CHCHD3 CHCHD6 CIAPIN1 CKAP5 CKB CLDN11 CLIP1 CLTC CLUH CMPK1 CNPY2 CNTNAP1 COMT COPB2 COPS8 CORO1A CORO1C CORO2B COTL1 COX5A COX5B COX6B1 COX7A2 COX7A2L CPD CPE CPLX2 CPNE3 CPNE6 CPPED1 CRKL CRMP1 CRYAB CRYM CS CSE1L CSNK2B CST3 CTBP1 CTNND1 CTSD CTTNBP2 CUL5 CUTA CYB5A CYB5R1 CYC1 CYRIA CZIB DBNL DBT DCTN3 DDX39B DGKZ DLG3 DLGAP1 DLST DMAC2L DMD DMTN DMXL2 DNAH8 DNAJA2 DNAJB2 DNM1 DNM1L DNM3 DPP6 DPYSL2 DPYSL3 DPYSL4 DPYSL5 DSTN DYNC1H1 DYNLL1 DYNLL2 ECHS1 EEF1A2 EHD1 EHD3 EIF2AK2 EIF2S1 EIF3E EIF3J EIF4B EIF4E EIF4G1 ELAVL1 ELMOD1 EMC1 ENO1 ENO2 EPB41L2 EPB41L3 EPDR1 EPHA4 EPHX1 EPN1 EPS15L1 ERP29 ERP44 ESD ESYT1 ESYT2 ETFB EXOC4 EXOC7 EXOC8 FABP3 FAF2 FAM120A FAM120C FAM171A1 FARSB FBXL16 FBXO2 FDPS FGF1 FGF12 FH FKBP1A FKBP2 FKBP8 FSD1 FTL FUBP1 GABARAPL2 GABBR1 GABBR2 GABRA1 GANAB GAPDH GATD1 GATM GBE1 GCDH GCSH GDAP1 GDAP1L1 GDI1 GFUS GIT1 GLG1 GLO1 GLRX5 GLS GLUL GNA11 GNAI1 GNAI2 GNAO1 GNAQ GNAZ GNB1 GNB2 GNB4 GNG2 GNG4 GNG7 GNL1 GNPDA1 GPC1 GPD1L GPHN GPI GPM6B GPR158 GPRIN1 GRB2 GRIA2 GRIN1 GRIN2B GRK2 GRM2 GRPEL1 GSTP1 GUCY1A2 H1-0 H1-5 H2AZ2 HADHA HADHB HAGH HAPLN2 HARS1 HEBP1 HGS HIBCH HINT1 HINT2 HINT3 HMGB1 HMOX2 HNRNPA2B1 HNRNPDL HNRNPH1 HNRNPK HNRNPM HNRNPR HNRNPU HP1BP3 HPRT1 HSDL2 HSP90AB1 HSP90B1 HSPA12A HSPA4 HSPA4L HSPA8 HSPBP1 HSPD1 HSPH1 HTRA2 IARS1 ICAM5 IDH3G IGSF21 ILF2 ILF3 ILK IMMT IMPDH2 INA INPP4A IPO5 IPO7 ISCU IST1 ITPKA IVD KARS1 KATNAL1 KATNB1 KBTBD11 KCNAB2 KHSRP KIAA1549 KIF3A KIFAP3 KLC1 KLC2 L2HGDH LAMTOR3 LANCL1 LANCL2 LARS1 LCMT1 LDHB LETM1 LGALS1 LIN7C LINGO1 LMNA LMNB2 LMO7 LMTK3 LRP1 LRRC47 LRRC57 LRRC7 LSAMP LY6H LYNX1 LYPLA2 LZTFL1 MACROH2A1 MACROH2A2 MADD MAP1B MAP1S MAP2K4 MAP4 MAP7D1 MAPK1 MAPK10 MAPK3 MAPRE2 MAPRE3 MARCKS MARK1 MARK2 MARK4 MAST3 MAT2A MBOAT7 MBP MCTS1 MDH2 ME1 ME2 ME3 MECR MFN2 MICOS13 MIF MLEC MMUT MOB1B MON2 MPI MRPL19 MRPL4 MT-ND1 MTSS2 MTX1 MYEF2 MYL12A NACA NADK2 NAGK NANS NAP1L1 NAPA NAPB NAXD NBEA NCALD NCAM2 NCAN NCDN NCEH1 NCKAP1 NCKIPSD NDRG2 NDUFA11 NDUFA12 NDUFA13 NDUFA5 NDUFA8 NDUFAB1 NDUFAF3 NDUFB10 NDUFB3 NDUFB4 NDUFB5 NDUFB6 NDUFB8 NDUFB9 NDUFC2 NDUFS2 NDUFS4 NDUFS7 NDUFV1 NEBL NECAB2 NECAP1 NECTIN1 NEFL NEFM NELL2 NEMF NENF NEO1 NHERF1 NHERF2 NIPSNAP1 NIPSNAP3A NME1 NNT NONO NPLOC4 NRBP2 NRXN1 NRXN2 NTM NTRK3 NUCKS1 NUCLEOLIN NUDT2 NUMBL NUTF2 OCIAD1 OGA OLA1 OLFM1 OPALIN OXCT1 OXSR1 PACS1 PACSIN1 PAK1 PALM PALM2AKAP2 PCDH1 PCLO PDCD6 PDE1A PDHB PDK3 PDXK PDXP PEA15 PEBP1 PFKL PFKM PFKP PFN2 PGAM1 PGAM5 PGAP1 PGK1 PGRMC2 PHYHIPL PIP4K2A PIP4K2B PIP4K2C PIP5K1C PITPNM3 PKM PLAA PLD3 PLEKHB1 PLP1 PLPBP PLXNA1 PLXNA4 PMPCB PNPLA8 PNPT1 POTEE PPFIA1 PPFIA3 PPIA PPM1E PPME1 PPP1CA PPP1R21 PPP1R7 PPP1R9B PPP2CB PPP2R1A PPP2R5C PPP2R5D PPP2R5E PPP3CA PPP6C PPT1 PRAF2 PRDX1 PRDX5 PREPL PRKAR1B PRKAR2A PRKAR2B PRKCA PRKCB PRKCG PRKDC PRMT5 PRRT1 PRRT2 PSAP PSIP1 PSMA3 PSMA4 PSMB5 PSMB6 PSMC6 PSMD8 PTGDS PTGES3 PTGFRN PTPN9 PTPRD PTPRF PTPRS PURA QDPR RAB10 RAB12 RAB14 RAB3A RAB3C RAB5B RAB5C RAB6A RAB7A RAB8A RAC1 RACK1 RAN RANGAP1 RAP1GAP2 RAP2A RAP2B RBMX RCN2 RDH14 RELCH RHEB RHOA RHOB RIDA RIMS1 RNH1 RPA3 RPL10 RPL10A RPL12 RPL13 RPL13A RPL15 RPL18 RPL18A RPL19 RPL22 RPL27 RPL27A RPL28 RPL29 RPL30 RPL32 RPL34 RPL35A RPL6 RPL7 RPL8 RPLP0 RPLP1 RPLP2 RPS10 RPS11 RPS13 RPS14 RPS15 RPS15A RPS16 RPS18 RPS2 RPS20 RPS23 RPS25 RPS26 RPS28 RPS3 RPS4X RPS6 RPS7 RPS9 RTN3 RTN4RL2 RUVBL2 RYR2 S100A1 S100A6 S100B SAR1B SARS1 SARS2 SCAMP1 SCAMP5 SCARB2 SCN2A SCN8A SDHB SEC14L2 SEPTIN6 SEPTIN7 SEPTIN8 SF3B1 SFXN1 SGTA SH2D5 SH3BGRL SH3GL2 SH3GL3 SHANK1 SHANK2 SHANK3 SHMT2 SIRT2 SLC16A2 SLC17A7 SLC1A2 SLC1A3 SLC25A12 SLC25A22 SLC25A3 SLC25A4 SLC25A5 SLC25A6 SLC30A3 SLC44A1 SLC44A2 SLC6A1 SLC7A5 SLC8A2 SMAP1 SNCA SND1 SNRPD2 SNRPF SNTA1 SOD1 SORBS2 SORD SPON1 SPR SPTAN1 SPTBN1 SPTBN2 SRC SRGAP3 SRM SRP54 SRPK2 SRPRB SRSF2 SRSF3 SRSF9 SSBP1 STAM STRAP STUM STXBP1 SUCLA2 SUCLG1 SV2B SYN1 SYN2 SYN3 SYNGAP1 SYNGR3 SYNJ1 SYP SYT1 TAMM41 TANC2 TARS1 TBC1D10B TBCC THY1 TKT TMED10 TMEM163 TMOD2 TMT1A TNR TOM1 TOMM22 TOMM70 TPI1 TPP1 TPP2 TPPP3 TPT1 TRAPPC5 TSTD1 TTYH3 TUBA1A TUBA1B TUBA4A TUBB TUBB2A TUBB3 TUBB4A TUBB8 TWF2 TXNL1 TXNRD1 UBA1 UBAP2L UBE2D3 UBE2I UBE2K UBE2N UBE2O UBQLN1 UCHL1 UGGT1 UQCRC1 UQCRC2 UQCRQ VAMP1 VAMP2 VARS1 VAT1L VCP VDAC1 VDAC2 VDAC3 VPS26A VPS26B VPS52 VSNL1 VTA1 WARS1 WASF3 WASL WBP2 WDR1 WDR37 WDR44 WDR47 WFS1 XPO7 YWHAE YWHAH YWHAQ YWHAZ
